Paper: PMC10282748
Gene lists read by software from the paper's tables and supplementary files (Rummagene). Names were converted to human gene symbols, whatever the organism studied; row order is not kept.

Column: Table_4.xls-Supplementary_Table_4-gene
Caption: ( Figure 4B ). Information of the 67 differentially expressed genes is listed in **Supplementary Table 4**  Click here for additional data file
Genes (67): FANCD2 CDK1 PCNA FANCB PSMD2 PSMB9 RFC4 CHEK1 CDC25C PSMD14 CCNB1 POLD2 PSMD7 POLR2K CHEK2 MDC1 RAD51 CDK2 PARP3 PSMA6 PRKDC UBE2T XPC PSMA7 CCNE2 PSMD3 FEN1 USP1 POLR2F H2AX RFC3 EXO1 CCNE1 RPA4 PSMC5 PSMB2 NEIL3 PSMB5 ATM PSME2 FANCA FANCC POLR2H MSH2 PSMD11 FANCG RFC2 POLD3 TP53BP1 PSMD12 POLD1 FANCE PSMA8 BRCA2 UNG APEX2 PSMC3 NEIL1 PSMB1 MSH6 PSME4 BRIP1 PSMB4 POLR2D PSMA5 RFC5 POLE2

Column: Table_6.xls-Gene_panel-Gene_symbol
Caption: ( Figures 6A, B ). The gene descriptions and biological processes are shown in **Supplementary Table 6**  Click here for additional data file
Genes (7): PSMD7 PSMB9 PSMD2 PARP3 PSMB1 PSMD14 MDC1

Column: Table_5.xls-Supplementary_Table_5-gene
Caption: PSMD2, PSMD7, PSMD14, RFC3, and UBE2T. Information of these 10 genes were listed in **Supplementary Table 5**  Click here for additional data file
Genes (10): MDC1 PSMD2 PSMB9 PSMD14 PSMD7 POLR2K UBE2T PSMB1 PARP3 RFC3

Column: Table_3.xls-DDR_gene_list-gene
Caption: of 193 DDR genes were obtained (21). The list of genes is shown in **Supplementary Table 3**  Click here for additional data file
Genes (180): PSME4 PSMC1 MSH2 PSMD2 PSMB6 POLR2A PSMC4 PSMC5 BRCA1 XPA DNTT PALB2 XRCC5 ERCC2 POLR2J CCNE2 SMUG1 APEX2 ZBTB32 PSMD9 CDC25C ATR POLE POLE4 PSMF1 PSMB1 FANCL FANCC MDM2 POLE2 MRE11 FEN1 PSMD3 PSMB2 COP1 PSME2 DDB2 MLH3 PSMC6 MPG POLR2L POLR2H RFC1 PSMA2 PSMD14 FANCE ERCC3 SSBP1 RPA3 PSMD6 POLL PSMB3 TP53BP1 PSMA6 CDK2 XAB2 FANCG GTF2H3 RPA2 RFC4 TDG PARP3 POLR2E PSMD1 RAD51 FAAP24 PSMB10 PSMD11 PSMA3 WEE1 NEIL2 LIG1 MSH6 PSME1 CCNE1 PSMD12 PSMD7 RFC3 POLE3 PSMB5 CDK7 TDP1 CDKN1B PSMB8 LIG4 POLR2F CHEK1 BRIP1 APEX1 RAD23B ERCC4 OGG1 NHEJ1 XRCC6 PRKDC ATM PCNA POLR2D ERCC1 XPC POLR2K RFC5 MSH3 POLD1 PARP2 POLD2 FANCB PSMB7 CHEK2 FAAP100 UBE2T TP53 FANCD2 PSMD5 PARP1 RFC2 GTF2H1 DDB1 CDK1 MUTYH POLM POLR2B NEIL3 POLD3 ATRIP MBD4 HMGB1 PSMD10 FANCF PSMD13 NTHL1 H2AX EXO1 DCLRE1C CDKN1A POLD4 RAD50 ERCC5 BRCA2 NEIL1 PSMB9 GTF2H4 USP1 RPA4 PSMA5 GTF2H2 RAD52 MLH1 FANCM UNG ERCC8 RPS27A XRCC4 CCNH ERCC6 MDC1 PSMD4 PSMB4 PARP4 POLR2I POLB PSMA1 PSMC3 NBN TCEA1 RPA1 FANCA PSMD8 MNAT1 UBA52 POLR2C XRCC1 CCNB1 PSMA8 LIG3 POLR2G PSMC2 PMS2 PSMA4 PSMA7

Column: Table_3.xls-DDR-related_signaling_pathways-CHEK1
Caption: of 193 DDR genes were obtained (21). The list of genes is shown in **Supplementary Table 3**  Click here for additional data file
Genes (7): CDK7 RAD50 XRCC4 CDK2 NEIL2 MLH3 FANCA

Column: Table_3.xls-DDR-related_signaling_pathways-CHEK2
Caption: of 193 DDR genes were obtained (21). The list of genes is shown in **Supplementary Table 3**  Click here for additional data file
Genes (8): MRE11 POLD1 FANCC MPG POLD3 XRCC6 H2AX PSMD14

Column: Table_3.xls-DDR-related_signaling_pathways-ATM
Caption: of 193 DDR genes were obtained (21). The list of genes is shown in **Supplementary Table 3**  Click here for additional data file
Genes (8): ERCC8 H2AX POLL LIG1 SMUG1 FANCD2 CDKN1A MLH1

Column: Table_3.xls-DDR-related_signaling_pathways-ATR
Caption: of 193 DDR genes were obtained (21). The list of genes is shown in **Supplementary Table 3**  Click here for additional data file
Genes (7): CDKN1B XRCC1 DDB1 MRE11 POLM POLD2 FANCE

Column: Table_3.xls-DDR-related_signaling_pathways-LOC648152
Caption: of 193 DDR genes were obtained (21). The list of genes is shown in **Supplementary Table 3**  Click here for additional data file
Genes (7): NBN RFC1 FANCB DDB2 PSMA8 POLE4 LIG1

Column: Table_3.xls-DDR-related_signaling_pathways-LOC651610
Caption: of 193 DDR genes were obtained (21). The list of genes is shown in **Supplementary Table 3**  Click here for additional data file
Genes (8): ATM FANCF LIG4 MSH2 ERCC1 NHEJ1 HMGB1 PSME4

Column: Table_3.xls-DDR-related_signaling_pathways-LOC651921
Caption: of 193 DDR genes were obtained (21). The list of genes is shown in **Supplementary Table 3**  Click here for additional data file
Genes (8): RFC3 ERCC2 FANCG RAD51 MRE11 LIG4 POLE3 MDM2

Column: Table_3.xls-DDR-related_signaling_pathways-WEE1
Caption: of 193 DDR genes were obtained (21). The list of genes is shown in **Supplementary Table 3**  Click here for additional data file
Genes (8): RAD52 ERCC3 FEN1 POLD4 NBN RFC2 ATM ZBTB32

Column: Table_3.xls-DDR-related_signaling_pathways-ATRIP
Caption: of 193 DDR genes were obtained (21). The list of genes is shown in **Supplementary Table 3**  Click here for additional data file
Genes (8): MBD4 ATM ERCC4 RPA1 DNTT PSMA1 MSH3 UBE2T

Column: Table_3.xls-DDR-related_signaling_pathways-CCNB1
Caption: of 193 DDR genes were obtained (21). The list of genes is shown in **Supplementary Table 3**  Click here for additional data file
Genes (8): OGG1 PSMA2 RPA2 ATM TDP1 ERCC5 POLD4 XRCC5

Column: Table_3.xls-DDR-related_signaling_pathways-CDK1
Caption: of 193 DDR genes were obtained (21). The list of genes is shown in **Supplementary Table 3**  Click here for additional data file
Genes (8): ERCC6 RAD50 PSMA3 PRKDC UNG ATR PMS2 RPA3

Column: Table_3.xls-DDR-related_signaling_pathways-CDC25C
Caption: of 193 DDR genes were obtained (21). The list of genes is shown in **Supplementary Table 3**  Click here for additional data file
Genes (7): RAD51 POLD3 RFC4 FANCL XRCC6 PSMA4 GTF2H1

Column: Table_3.xls-DDR-related_signaling_pathways-Unnamed_14
Caption: of 193 DDR genes were obtained (21). The list of genes is shown in **Supplementary Table 3**  Click here for additional data file
Genes (8): LIG1 GTF2H2 FANCM PCNA PSMA5 PRKDC BRCA1 RAD52

Column: Table_3.xls-DDR-related_signaling_pathways-Unnamed_15
Caption: of 193 DDR genes were obtained (21). The list of genes is shown in **Supplementary Table 3**  Click here for additional data file
Genes (8): PSMA6 DCLRE1C GTF2H3 BRCA2 NEIL1 RPA1 RPS27A RFC5

Column: Table_3.xls-DDR-related_signaling_pathways-Unnamed_16
Caption: of 193 DDR genes were obtained (21). The list of genes is shown in **Supplementary Table 3**  Click here for additional data file
Genes (6): RPA1 RPA2 POLE2 GTF2H4 TP53BP1 PSMA7

Column: Table_3.xls-DDR-related_signaling_pathways-Unnamed_17
Caption: of 193 DDR genes were obtained (21). The list of genes is shown in **Supplementary Table 3**  Click here for additional data file
Genes (6): LIG1 MSH6 PARP4 RPA3 PSMB1 BRIP1

Column: Table_3.xls-DDR-related_signaling_pathways-Unnamed_18
Caption: of 193 DDR genes were obtained (21). The list of genes is shown in **Supplementary Table 3**  Click here for additional data file
Genes (5): MDC1 PSMB2 MNAT1 RPA3 PARP3

Column: Table_3.xls-DDR-related_signaling_pathways-Unnamed_19
Caption: of 193 DDR genes were obtained (21). The list of genes is shown in **Supplementary Table 3**  Click here for additional data file
Genes (5): PCNA PARP2 PSMB3 POLD3 BRCA1

Column: Table_3.xls-DDR-related_signaling_pathways-Unnamed_20
Caption: of 193 DDR genes were obtained (21). The list of genes is shown in **Supplementary Table 3**  Click here for additional data file
Genes (5): POLD1 RPA2 POLB PSMB4 BRCA2

Column: Table_3.xls-DDR-related_signaling_pathways-Unnamed_21
Caption: of 193 DDR genes were obtained (21). The list of genes is shown in **Supplementary Table 3**  Click here for additional data file
Genes (5): POLD2 PSMB5 TP53BP1 PCNA APEX1

Column: Table_3.xls-DDR-related_signaling_pathways-Unnamed_22
Caption: of 193 DDR genes were obtained (21). The list of genes is shown in **Supplementary Table 3**  Click here for additional data file
Genes (6): XRCC4 POLE PSMB6 SSBP1 UBA52 POLL

Column: Table_3.xls-DDR-related_signaling_pathways-Unnamed_23
Caption: of 193 DDR genes were obtained (21). The list of genes is shown in **Supplementary Table 3**  Click here for additional data file
Genes (6): RPA4 POLE2 XRCC5 PSMB7 POLD1 USP1

Column: Table_3.xls-DDR-related_signaling_pathways-Unnamed_24
Caption: of 193 DDR genes were obtained (21). The list of genes is shown in **Supplementary Table 3**  Click here for additional data file
Genes (6): PSMB8 POLD2 POLR2A PALB2 BRIP1 EXO1

Column: Table_3.xls-DDR-related_signaling_pathways-Unnamed_25
Caption: of 193 DDR genes were obtained (21). The list of genes is shown in **Supplementary Table 3**  Click here for additional data file
Genes (5): PSMB9 POLE MDC1 FAAP100 POLR2B
